Paper: PMC10837123
Source: Rummagene, which extracts columns of genes from supplementary tables. Genes are given as human symbols even where the study used another organism, and not in the table's order.

Column: 41467_2024_45283_MOESM4_ESM.xlsx-TMT-MS_Data-Unnamed_4
Genes (1501): TRIP12 CYBC1 RPL6 RNF180 CDCA2 PPIB ACAA1 TIGD3 MTIF2 PPL ALDH3A2 NOL11 TMEM97 PLA2G4A PDIA6 PRDX3 MRPS14 HSP90AB1 SLC25A6 RHOA CTSZ TBL2 MRPS23 SEPTIN9 VAMP3 TBC1D24 EPHA2 LOC102724023 ISCA1 NOMO1 FLG2 RPL7 FLOT1 EIF5B S100A2 AK4 RCN2 TAF2 UPP1 SEPTIN6 EMC1 GBA1 HSD17B12 RPL27 TMLHE KRT6B ARF3 TRIM47 RAB21 CALU PDLIM5 CPOX GCAT HDAC6 ITGB3 VASN ODAD3 CCN1 GATA6 SEC63 UACA DDX18 CDC42EP1 VPS35L MIF KRAS ODR4 ME1 NR1H4 CD44 PLGRKT MISP SND1 DSC3 GOLGA7 HNRNPH3 TMED10 SUCLA2 CLN6 SEC61B ACSL4 SH3BP4 SNRPE RPL36A PRPF40A CARD6 PEX14 LONP1 RPL35 PGRMC2 POF1B MOGS SLC25A3 PNP IL6 SNW1 FAU MRPL11 SCARB2 FN1 PSMA7 NDUFA11 TGFBI QSOX1 ECHDC1 RCC1 CSRP2 ZNF33A COQ8A ABCD3 ITPR3 ELMO2 CTSD BLMH EHD2 CORO1C MYADM GSTM3 PDXDC1 MCCC1 MRPL55 RBM14 GARS1 GAR1 DDX46 VAPB OSTC PLCD3 CEPT1 LITAF GFM1 GART MDH2 PHGDH S100A16 OTULINL VPS13B RPP30 NSUN2 NDUFB5 MCM5 VTN TFCP2 RPL30 ORC3 TMEM70 THOC2 ITGA3 ATP2B4 ERAL1 REEP5 MYEF2 TRIM56 PEX16 ALDH18A1 KIF2C ARPC4 GCDH FLOT2 RPN2 DDX39B PIP FN3KRP TIMM50 MTG1 ANPEP CPNE7 GRHPR DHFR2 CUL3 MRPL17 DNAJC2 RNASE7 ANXA1 GSTK1 UBA52 DDX50 HNRNPU HNRNPLL GHITM NFU1 RPL21 NUBPL SMC3 CDK16 DNAJC16 MTPAP NDUFS7 PSMA6 GNB4 RAN CDKN2A TNFAIP2 FLAD1 OXNAD1 RPLP2 MMUT MSH6 RUVBL2 BFSP2 MMAB SAFB MARS1 IPO9 FNDC3B TRIM29 TARS1 MRPL39 SRPRB FARSA SNU13 RPL10A RP2 PRPF8 MARCKS CDC42 PFN2 GNPTAB TMOD3 HNRNPF UQCRB CAVIN3 PISD STOM SSR4 BRK1 IGF2BP3 RPL18 TMED9 TUBB4A PAWR HEXB GNAS PCCB NUP93 ANXA2 COMT MRPL48 DCD PLBD2 CD55 LBR RPL22 DCLK1 CRABP2 NDUFS2 GPX1 QARS1 SERPINB12 STT3B HNRNPA3 LAMB3 MGST1 TSLIG3B HLA-A HSD17B10 THEM6 FXR1 SLC27A2 TOMM40 DNAAF9 RALA SRP72 COPA WFDC12 POLRMT EFTUD2 TAGLN2 NDUFS3 SEC23A SIRT3 NOSIP UHRF2 HERC1 NDUFAF2 DDX6 NDUFS1 PPIL2 SYDE2 TSPO RPN1 FARS2 RRAS2 PDHA1 COQ8B ESYT2 ALOX12B PDIA3 ATP1A1 SKP1 PUM3 CDK1 SLC6A15 HACD2 LGALS1 MT-ATP8 HDAC1 SCO1 LMNB2 RPS11 FARSB YTHDF1 C1QBP PPIA RAB6A MIA2 RRM1 ABCB7 ADRM1 DAGLB RPS2 SEPTIN7 HNRNPH1 HDLBP CAVIN1 PDCD6 LAMP1 HSPD1 SLC25A5 MPZL1 CDC20 SMPD2 ECI2 MPG IDH2 VIM TPM3 APOA1 ABCF2 HMGN1 FMR1 YWHAG GANAB PKM ERI3 PPIE ERGIC1 RRP12 DNAJB4 PYCR1 RPL32 CENPV ATP5MG HMGN2 DSG2 SFPQ SERPINB6 VPS37B PRDX5 L3MBTL3 MRPS30 PRDX1 PTPRE DARS1 ERMP1 CTSC SCRIB JUP UBE2M DNAI2 CDK5RAP1 RPS24 RPL23A CPSF6 SERPINB7 CALD1 TRIM25 MRPL33 PDP1 PLEKHA5 SBSN EHBP1L1 RPL24 DDRGK1 INPP5B EARS2 HBB ACTN4 SCN3A SNX6 GGH GTF2F2 FAM162A ATP5F1D RPL13A CAPZA2 SLC3A2 MCM3 EEF1D LMAN2 SPART TPI1 PARP16 SREK1 CPT1A MRM2 MYH10 NCKAP1 CYP7B1 POLDIP2 EEF1G USP17L2 RPL26 DLST TMEM33 CNP IDH3G FGFR1OP2 PITRM1 MTA2 CARS1 CEP170B MYO1C DECR1 B4GALT1 CTPS2 SNAP23 SMC2 XPOT ITGAV TRNT1 INPP5K DHX30 TXNDC5 RPL4 KRT9 PDIA4 GNA13 ABCD1 GNG5 DMKN PDK1 PEX3 KRT7 KRT13 ARL8B YBX1 GPX4 PCYOX1 EPRS1 SMCHD1 TARS2 MRPL15 DYNLL1 COX7A2 DDX28 SAP18 ISG20L2 MRPS9 HADHB TOR1AIP2 SLTM ANXA11 GNL3 ASH1L VAV2 HSPB1 CSN2 GNG12 PHB2 LMF2 PHLDB2 MRPL20 ANXA7 LPL PDCD2L RFTN1 ATXN3 EMD RBMX DHTKD1 MYL12B RAB35 HNRNPM RPL18A PUS1 ANTXR1 CNTROB NAGK APOD MYOF COA7 PLOD3 STOML2 CSNK1E HRNR LUZP1 PLCE1 LYST S100A8 GTF2I COQ6 RPL37 MCCC2 NTPCR AHNAK2 SLC12A2 CLTC UBR4 GCN1 PTBP3 RAB34 MTHFD1L CLEC1B PGK1 PFKP RPS28 KRT33B SEC62 HNRNPK AP2S1 PRPF19 ACSF3 ACTA2 KRT5 DDX54 SDHA FABP5 CDC37 CISD1 ATP5MJ AKAP12 RPL5 CCT5 NOP58 STT3A XRN2 SACM1L RTRAF SNTB1 PARS2 SLC25A24 RAB5C DNAJA1 MGMT DYNC1H1 SLC16A3 RTN3 PSMA4 PCBP2 DGUOK LUC7L MCAM LSM12 ECHS1 HNRNPA2B1 MBNL1 RTN4IP1 DSC1 LONRF2 ATP5PB RPS7 AP2A1 EIF2S3 AP1M1 ZC3H7B KAT6B FUBP3 ALYREF CYFIP1 ESYT1 SEC61A1 HLA-C KRT85 ACTR1A MITD1 CAPN2 ATAD1 RAB18 CD2AP IMMT IQGAP1 BCKDHB ERP29 PDE12 TPD52L2 TAP2 KIF4A NSDHL MACROD1 FOXRED1 DEK MRPS27 IMPA2 HNRNPC NEUROD2 RARS2 FPGS DECR2 KDELR1 CALM3 CTNNA2 SEC23B FAM50B CTSB ATP2A2 MRPS28 PRRC2C LMNB1 BUB3 NDUFB8 RAB7A SARS2 KRT23 BCS1L GTF2IRD2B FEN1 IGF2R TUBB6 SRSF7 RPS15A PRPF38B EEF1A2 BRCA1 MGME1 CAPZA1 ALCAM HMGA1 GTPBP2 NUDT16L1 GTF2H2 SCP2 KRT3 CLEC16A UGGT1 LCE3E COX7B NNT CSNK1D AURKAIP1 KRT8 RRBP1 HSPA1B MCC TOMM70 CPS1 ACOT8 KRT15 TOP1 AURKA HLA-B RAB2A PDSS2 ITPRIP RPSA LSM4 IARS1 SSR1 RPL27A RPRD1A LRRC47 RSL1D1 EEF1A1 RASGRP2 CCT3 RPS5 PABPC4 NFATC1 VWA8 ATP6V1B2 MTCH2 LANCL1 TMCC1 DENND5A EIF2AK2 HAGH PRMT1 RARS1 STIM1 CACYBP AK2 PTPRF KRT6A ARFIP2 SFN MTHFD1 TMED2 NSF KIFC1 TK1 PLEC BICD2 MGST3 THBS1 YIPF5 AXL PODXL KRT2 MRPS31 EMC10 ARFGAP1 CLCC1 BANF1 SF1 XRCC6 TCOF1 SHMT2 PARVA CCDC47 KPNA2 COQ3 SPTBN1 CCT2 RPS16 ATAD3A PKP1 NIPSNAP2 MRPL2 NME1 SPTBN2 LYPLA2 GPT2 HSPA9 TMEM237 EMC7 RPS25 EFNB2 LARP1 MRPL38 STX5 ADAR HTATIP2 PLCH1 HPRT1 SNRPA1 GNPAT BAX ILF3 RAB11B DHRS7B TSR1 CYC1 PCMT1 ATP5MK COX4I1 VAPA PHB1 SLC7A5 MTHFD2 TFG MAT2A RPL13 IBA57 HNRNPAB CTPS1 PRICKLE2 DHCR24 SERBP1 RPL35A HM13 BTF3 PMPCA EIF4A1 S100A14 FKBP8 ARG1 OGDH EPC2 TFAM RCN1 MRPS6 HMGCL NFS1 MTAP HADH IGL TMPO VCP SLC25A11 MAPK1 GLUD1 AFG3L2 TRIR FASTKD4 MET CD99 RPS27L SUB1 LYPLA1 SERPINB5 ACAT1 PTPRD NDUFAF3 WDR74 EIF4G2 NSUN4 FLNB NOP56 ARL6IP5 HMGB1 CNTNAP4 FECH ATP5PO PTPN11 EFCAB14 TK2 STARD7 HSDL2 RCC2 RPS17 COX6C U2AF2 FASTKD1 PTBP1 RNF213 EIF3G MRPL27 AIMP2 RABL3 CDH2 DLAT ARGLU1 ATP5F1C S100A9 NOLC1 PTCD3 MRPS22 NCCRP1 PRKCSH H1-5 RAD17 RPL17 DDX47 ATPAF2 DDX17 SRGAP2 KRT1 TPX2 MAP3K9 HSPA5 KRT78 RPS14 CYCS DNAJC9 RPS8 HSPA14 RPS27 TMCO1 KHDRBS1 MATR3 MYO1B HYOU1 TMEM43 JAGN1 COX17 IPO5 TUBA4A GULP1 SOD1 RPL34 NDUFV2 BCLAF1 RER1 ELAVL1 CTNNB1 PMPCB AIFM2 PSMD12 NDUFA5 TNPO1 RAB9A TCP1 RHOT2 F5 RPS9 FHL3 CORO2A TXN ZMPSTE24 RTCB SF3B6 SERPINB3 CDC27 NFIB TEX264 DSG1 OXSR1 RAB11FIP5 INA CRNN CASP14 TUBA1B LRPPRC TUT7 XRCC5 RBPJ SPCS3 MSN PLS3 PRKDC C8orf82 AUP1 HNRNPH2 GLIPR2 ASNS PARK7 CAT AHSG RPS6 ETHE1 LETM1 CSRP3 MRPL43 RAB14 HSPA8 H1-4 SSR2 WAPL RPUSD3 SH3GL1 LPCAT1 SNRPB SEC22B CTNNA1 TARDBP RBM25 ATP5F1E DHRS4 GSK3B CLPX ATP5ME TOE1 PYCR2 CD151 ATP2B1 METAP1D UFL1 TYSND1 CCT6A SHC1 DOLPP1 NIBAN1 SCCPDH FOLR1 RNMT ALDH7A1 ACLY ERLIN2 ENDOD1 GSTP1 PALS2 RAC1 KATNA1 RPL8 SRP9 SLIRP NPM1 HACL2 SPECC1 ANXA8 MAGT1 CLIC1 GALNT2 TOMM20 ISOC1 CSN1S1 CDK2 EIF6 MRPS34 CD4 LUC7L3 MT-CO2 ACAD8 ARF6 DNAJA3 SH3GLB1 DPM1 HACD3 ACAD9 GPAM RPL10 EIF2S2 PHLDA2 LYPLAL1 TOMM6 ISG15 MIA3 HSP90B1 NCAM2 DDOST TFB2M VAT1 MYL9 ACADVL PDHB PHLDA3 TSLIG3A KRT77 GADD45GIP1 MYH9 UFC1 SAR1A YWHAQ UFM1 APMAP MAP4 CLPTM1L ATP5IF1 NELFE NDUFV1 RPS4X TRAM1 SEC24C MRPL13 CALML5 IDE HK1 MRPL3 AHCY TLN1 MRPL47 VDAC3 RAB13 DNAJC7 TEX14 PALLD RPS12 AHNAK RAB8A ACOT2 RPS18 KRI1 CKAP4 NUDT12 FAM237A CELF1 CALR MRPS16 TEAD1 GSDMA RPL12 MACROH2A1 YWHAZ NUP155 ITGB4 RPL37A MRPL37 SPRR1B RPL36 UQCRC1 ATP6V1E1 GLRX PPA2 TMED5 ZC3H15 VPS26C PITPNB NONO CPA4 RPS3A DNAJC10 KRT4 PRDX2 HMGN4 H1-3 YAE1 RPL29 CCT7 THYN1 EEF1B2 RDH13 PABPC1 TOR4A COX5A KRT75 CAMK2D GFM2 MRPL1 LSS SF3A2 ACOT13 CALML3 EIF4B KPLCE UFSP2 SRP68 SP4 SSBP1 KANK2 MTDH STXBP3 SCD GPD2 HAL ACOT9 TRIM28 HACL1 VKORC1L1 RPLP0 MRPS12 MRPL58 SLC27A4 MYL6 MCAT USP10 UMPS EZR TRMT112 MRPL57 LRRC57 DDX1 RACK1 LANCL2 PES1 POR RTN4 ANLN DAD1 PPIH DIAPH1 TRIP13 PKP2 PTRH2 CHD4 ERP44 KRT17 PRKAR2A ALDH2 RAP1B GDA EIF2S1 GNAI2 COX20 SLC1A5 THNSL1 SCFD1 TRAP1 DKC1 TSG101 RFC2 ACOX3 MPRIP IVL MRPL16 RPS23 H3-7 HAX1 LIN7A DDX3X RBM39 RPL19 OAS3 TKT LGALS3BP P4HB SMARCC2 DLD FLG HARS2 BAG2 RPS3 GTPBP6 ALDH1L2 PRMT2 PDLIM7 SERPINH1 ALG1 ATP5PD PRSS54 ETFA VDAC2 GNL2 LRRC59 SLFN5 ARF4 TMEM167A BCAP31 GSN HCCS TMA16 KRT10 SETD9 TUBG1 IFI16 PELO MRPS11 CFL1 RNPC3 RPL11 NDUFS5 PTGES3 HDHD5 CBS FAHD1 SPCS2 PSMB5 H1-1 PMVK RBBP4 P3H1 TMX2 SRP14 TMEM109 DIABLO TRPV6 KRT73 SRSF3 MRPL36 NDUFB1 KDSR PDCD6IP MYBBP1A LMNA LCE3D SEPTIN2 CANX BSG DMAC2 ETF1 RAB1B M6PR MRPL10 PLOD1 H2BC12 TXNDC12 TCEA1 IDH3A DHX9 TAPBP TRMU HNRNPL PUF60 ACIN1 UQCRC2 TCAF1 HMOX2 ITGB1 MRPS7 CDSN HADHA SDHB EGFR SQOR SLC39A14 MOCS2 ATP5F1B SEMA3G LARS1 ANKLE2 FN3K FLNA TGM5 EPPK1 AARS2 LARP4 NUCLEOLIN H1-2 SEC24B GHDC ERH RAB10 ABCF1 CSRP1 TFB1M MRPL46 PRKCD NQO1 KRT16 DIDO1 ASPH CNN2 TGM1 CARS2 YRDC ALB ZC3HAV1 SYNCRIP TMEM71 RUVBL1 RECQL H2AZ1 PCK2 RPL15 L2HGDH CAPN1 SRSF1 NAP1L1 GLS PLOD2 CD9 DNA2 ENO1 GNAI3 SEC23IP LONP2 LMAN1 MRPS35 NDUFAF4 FYN S100A7 EPHX1 LYAR AZGP1 RIC8A MRPL14 HMMR ATP6V0A1 PTCD2 SGPL1 RPL38 TOP2B MRPL42 RMC1 TRIP11 ARL5C MRPS5 HNRNPUL2 LAMTOR1 ADO USP8 SPRR2G RPL3 TOMM22 LYRM7 RPL36AL ILK PLEKHG1 SPTB SCGB2A2 AGPS WDR45B TIMM44 AIFM1 RAP2A CTNND1 CLPB MAP1B MRPS2 RAB15 HNRNPDL FREM1 RPL23 BASP1 LYZ CS CSTA COASY RPS29 RPLP1 MICOS13 ARF5 PCBP1 GNB2 HPS3 PSIP1 SYCP1 DSTN GAPDH RPS10 NUMA1 RAB32 PPP2R2A PDS5A ABCE1 ETFB PTRH1 LCE1E S100A10 FHL2 HNRNPD CCDC51 PLD3 KTN1 H2AC20 BCCIP KCTD12 NDUFA6 ARL1 SLC2A1 RHOG TMEM263 CNOT3 IDH3B PVR TLN2 TECR TUBB MCTS1 KRT31 CHCHD3 G6PD TFRC AP2B1 ERLIN1 PTPN1 FSCN1 EEF2 DDX5 HMOX1 RPS26 FERMT1 ISOC2 MRPL44 PPOX RPL7A FERMT2 RPS20 SSR3 CD59 SCN2A ITPR1 CHRNA2 GALNT7 RPS19 U2AF1 RALB OSBPL8 SRPRA DARS2 KRT80 ACSL3 KRT86 LRRC36 RPL31 MSH2 ZNF426 MRPL28 TGM3 VDAC1 UBXN4 ILF2 RAB5A POLR1G PPP1CC GGCT FGF2 LPCAT2 RAP1A TRMT10C LALBA RPS13 PSAP PLXNB2 NDUFA9 HDHD3 PGRMC1 ACO2 USP12 MTO1 PARP1 DSP CAV1 GNA14 CISD3 RANBP2 VMP1 MFN2 ATXN2L SPTAN1 SRSF11 ANKHD1 SFXN3 SUMF1 ATP5F1A IMPDH2 DAP3 CYB5R3 TRMT11 SURF4 ACAA2 OXCT1 S100A11 TMX3 CCT4 COXFA4 LDHA KRT18 C18orf32 HNRNPA1 ALDOA TRIO FBL PACSIN3 PRORP TUFM DDX39A NADK2 HSD17B4 GNB1L RAE1 L1CAM DEGS1 NDUFA13 CDK5RAP3 CCNB1 KPRP RAI14 RPL28 NUFIP2 PPP2CB DHRS7 TASP1 RAB1A PRDX6 SPAG1 ALDOC XPC FAF2 FZD8 SF3B1 KRT14
